Paper: PMC5567234 (part 2 of 3)
Source: Rummagene, which extracts columns of genes from supplementary tables. Genes are given as human symbols even where the study used another organism, and not in the table's order.

Column: 41598_2017_9299_MOESM6_ESM.xls-Table_S6-Unnamed_1
Caption: Supplemental Dataset 3
Genes (1790): A2ML1, ABCA1, ABCA2, ABCC8, ABCC9, ABCD2, ABCG1, ABCG2, ABCG4, ABHD3, ABI3BP, ABLIM2, ABR, ACACB, ACAD8, ACE, ACER3, ACKR2, ACKR3, ACO2, ACSS1, ACSS2, ACSS3, ACTA1, ACTC1, ACTG1, ACTG2, ACTN1, ACTN2, ACVR2B, ADAM12, ADAM19, ADAM22, ADAM33, ADAM9, ADAMTS10, ADAMTS13, ADAMTS15, ADAMTS19, ADAMTS2, ADAMTS20, ADAMTS3, ADAMTS5, ADAMTS6, ADAMTS8, ADAMTS9, ADAMTSL2, ADCY2, ADCY3, ADCY5, ADCY9, ADCYAP1R1, ADGRA1, ADGRA2, ADGRB1, ADGRB2, ADGRG2, ADGRG3, ADGRL4, ADGRV1, ADHFE1, ADIPOQ, ADPRHL1, ADRA1B, ADRA1D, ADRA2A, ADSS1, AFAP1L1, AFF2, AFF3, AGL, AGPAT3, AGPAT4, AGPAT5, AGRN, AGTPBP1, AGTR2, AHNAK2, AIF1L, AJAP1, AKAP12, AKAP7, AKR1D1, AKT3, ALDH1A2, ALDH6A1, ALKAL2, ALPK3, AMDHD1, AMER3, AMPD3, ANG, ANGPT2, ANGPT4, ANGPTL2, ANGPTL5, ANKRD1, ANKRD10, ANKRD13B, ANKRD50, ANKRD55, ANKS1B, ANO3, ANO5, ANTXR1, ANTXR2, ANTXRL, AP3B2, APBB1IP, APBB2, APC2, APCDD1, APLNR, APOA1, APOLD1, AQP1, AQP4, AR, ARAP3, ARHGAP15, ARHGAP18, ARHGAP22, ARHGAP28, ARHGAP31, ARHGAP45, ARHGAP6, ARHGDIB, ARHGDIG, ARHGEF17, ARHGEF26, ARMC9, ARPC1B, ARPP21, ARSB, ARSH, ARSI, ART4, ARVCF, ASB1, ASB5, ASIC2, ASPHD2, ASXL3, ATN1, ATP10A, ATP10D, ATP1B4, ATP2A3, ATP2B2, ATP2B4, ATP7B, ATP8A2, ATP8B2, ATRN, ATRNL1, ATXN1, AVPR2, AXIN2, B2M, B3GLCT, B3GNT7, B4GALT6, BAG2, BAHCC1, BARX1, BBS2, BBS9, BCAS1, BCHE, BCKDHB, BCORL1, BEAN1, BEND3, BEND4, BICD1, BMF, BMP4, BMP5, BMPER, BOC, BSG, BTK, C10orf71, C11orf87, C17orf58, C1QA, C1QB, C1QL1, C1QTNF1, C1QTNF2, C1QTNF5, C1QTNF7, C1QTNF8, C1orf174, C20orf96, C2CD4C, C3AR1, C5orf34, C7, CA13, CA2, CA4, CA8, CAB39L, CABLES2, CACHD1, CACNA1C, CACNA1D, CACNA1E, CACNA1G, CACNA1H, CACNA1S, CACNA2D1, CACNB2, CADM1, CADM3, CADPS, CALCR, CALCRL, CALD1, CALHM5, CAMK1D, CAMK2A, CAMK2G, CAMK4, CAMKK2, CAND2, CAP2, CAPN3, CAPN6, CARD11, CARMIL1, CASKIN1, CASQ2, CASS4, CAV1, CAVIN1, CAVIN4, CBFA2T2, CBFA2T3, CBX7, CCBE1, CCDC102A, CCDC127, CCDC141, CCDC3, CCDC50, CCDC60, CCDC69, CCDC80, CCDC85A, CCDC88A, CCKBR, CCL4, CCM2L, CCN4, CCN5, CCNY, CCR5, CD151, CD2, CD200, CD28, CD34, CD36, CD3D, CD4, CD93, CD99L2, CDC42BPA, CDH11, CDH13, CDH4, CDH5, CDH6, CDK14, CDKL5, CDO1, CDON, CDR2L, CECR2, CELF2, CELF5, CEMIP, CEMIP2, CEP170, CEP85L, CEP97, CERCAM, CERS1, CFD, CFL2, CGRRF1, CHD6, CHN1, CHODL, CHP1, CHRD, CHRDL1, CHRDL2, CHRM3, CHRM4, CHRNA3, CHRNA7, CHRNB2, CHRNB4, CHRNG, CHST10, CHST12, CHST14, CHST2, CHST3, CIBAR1, CILP, CITED2, CKAP4, CKMT1A, CKMT2, CLCN1, CLCN6, CLDN19, CLEC3A, CLEC3B, CLMP, CLTA, CMTM6, CMTM7, CMYA5, CNKSR2, CNMD, CNR1, CNTN1, CNTN2, CNTNAP1, COIL, COL11A1, COL13A1, COL15A1, COL16A1, COL19A1, COL20A1, COL24A1, COL25A1, COL28A1, COL4A1, COL4A2, COL4A5, COL4A6, COL5A1, COL5A2, COL6A1, COL6A3, COL8A1, COLEC11, COLEC12, COQ8A, COQ9, CORO2B, CORO6, COTL1, CPAMD8, CPED1, CPLX1, CPLX2, CPM, CPN1, CPQ, CPT1A, CPXM2, CPZ, CREB3L1, CREB3L2, CRHR2, CRIP2, CRISPLD1, CRISPLD2, CRLF1, CRLF2, CRTAC1, CRTAP, CSF1R, CSGALNACT1, CSMD2, CSPG4, CSRP1, CSRP3, CTDSP1, CTNNA2, CTNNAL1, CTSC, CTSK, CTSO, CTSS, CTTNBP2, CXCL12, CXXC5, CYB5D2, CYBC1, CYBRD1, CYFIP2, CYGB, CYP26B1, CYP2R1, CYSLTR1, CYTH4, CYTIP, DAAM2, DAB2, DACH1, DACT1, DAG1, DBN1, DCAF6, DCBLD2, DCHS1, DCLK1, DCLK2, DCLK3, DCN, DCX, DDHD1, DDO, DEGS1, DENND2A, DENND5A, DENND5B, DEPTOR, DES, DGKB, DGKH, DHRS7C, DIP2C, DIPK1A, DIPK2A, DIPK2B, DISP1, DISP3, DKK2, DKK3, DLC1, DLL4, DMD, DNAAF9, DNAJB5, DNASE1L3, DNER, DNM3, DOCK10, DOCK11, DOCK2, DOCK8, DOK2, DOK4, DOK5, DOK7, DPF3, DPH3, DPP10, DPP4, DPP6, DPT, DRAM1, DRC4, DRP2, DSE, DSEL, DTNA, DTWD1, DUSP3, DYNC1I1, DYNC2LI1, DYNLL2, DYRK3, DYSF, DZIP1, EBF1, EBF2, EBF3, ECE2, ECHDC3, ECRG4, EDA, EDN1, EDNRA, EDNRB, EEF1AKMT1, EFCC1, EFEMP1, EFR3B, EGF, EGFLAM, EIF4E3, ELAPOR2, ELAVL4, ELK3, ELMO1, ELN, EMCN, EMID1, EMILIN2, EML1, EMX2, ENG, ENO2, ENOX1, ENPP1, ENTPD1, ENTPD2, ENTREP1, ENTREP2, EPB41L2, EPB41L3, EPB42, EPDR1, EPHA3, EPHB1, EPHB6, EPHX1, ERBB4, ERG, ESAM, ETNPPL, ETS1, ETV1, EVL, EXTL3, EYA1, EYA4, F13A1, FAAH2, FABP4, FABP5, FAH, FAM110B, FAM114A1, FAM117A, FAM13C, FAM167B, FAM171A1, FAM171B, FAM177A1, FAM180A, FAM180B, FAM181B, FAM20A, FAM217B, FAM78A, FARP1, FAT1, FAT3, FAT4, FBLN1, FBLN2, FBLN5, FBN1, FBN3, FBP2, FBXL7, FBXO30, FBXO40, FBXO48, FCRL2, FERMT2, FES, FEZ1, FGD5, FGF1, FGF10, FGF12, FGF13, FGF7, FGFR1, FGFR4, FGFRL1, FGL2, FHL1, FHL3, FHL5, FHOD1, FHOD3, FIBIN, FILIP1, FKBP10, FKBP14, FKBP1B, FKBP7, FKBP9, FLI1, FLOT2, FLT1, FLT4, FMNL2, FMO3, FMOD, FNDC1, FNDC3B, FNDC4, FNDC5, FOLH1, FOXD1, FOXF1, FOXO6, FREM1, FRMPD3, FRMPD4, FRZB, FSCN1, FST, FSTL1, FUT4, FYB1, FYN, FZD1, FZD2, FZD7, GAB3, GABRP, GAL, GALNT13, GALNT15, GALNT16, GALNT17, GALNT18, GALNT5, GALNTL6, GAMT, GAP43, GAS2L2, GASK1A, GASK1B, GATA2, GATA6, GATM, GBGT1, GDF10, GDNF, GDPD5, GEM, GFRA1, GFRA2, GFRA4, GGT5, GGT7, GJA5, GJC2, GLDC, GLDN, GLI2, GLIPR2, GLIS1, GLUL, GM2A, GMPR, GNAI2, GNAO1, GNG2, GNGT2, GOLM1, GPC4, GPM6B, GPR146, GPR161, GPR162, GPR171, GPR20, GPR27, GPR37, GPR39, GPR50, GPR63, GPRC5B, GPX7, GPX8, GRAMD1B, GRAMD4, GRB10, GREB1L, GREM1, GREM2, GRIK4, GRIN2B, GRIN3A, GRK3, GRK5, GRM4, GSDME, GSN, GUCY1A1, GUCY1A2, GUCY1B1, GULP1, GXYLT2, GYG1, GYPC, HAL, HAPLN1, HAPLN3, HAS2, HAVCR1, HBE1, HBG2, HCLS1, HCN2, HDAC9, HDDC2, HECW2, HEG1, HEPACAM, HEPHL1, HEYL, HHATL, HHEX, HHIP, HHIPL1, HIC1, HIP1, HLX, HMGCLL1, HMOX1, HNMT, HOXD3, HOXD8, HPSE2, HRH1, HRH3, HS3ST1, HS6ST2, HSPA12A, HSPB1, HSPB3, HSPH1, HTR1B, HTR2A, HTR7, HTRA1, HTRA3, HUNK, HYCC1, IBA57, IDH2, IFFO1, IFI27L2, IFI30, IFNAR1, IFT88, IGDCC3, IGDCC4, IGF2, IGFBP2, IGFBP3, IGFBP4, IGFBP5, IGFBP7, IGSF21, IGSF3, IGSF9B, IKZF1, IL13RA2, IL15, IL1RAPL2, IL2RG, IL33R, IL34, ILDR2, ILK, IMPG2, INHBA, INKA2, INPP5D, IP6K3, IQCJ-SCHIP1, ISCA1, ISM1, ISM2, ITGA1, ITGA4, ITGA8, ITGA9, ITGB1, ITGB2, ITGB3, ITGB8, ITGBL1, ITIH5, ITM2C, ITPKB, ITPR1, ITPRIP, ITSN1, JAM2, JAM3, JAZF1, JCAD, JPH1, JPH2, JPH3, KANK3, KANK4, KATNAL1, KAZALD1, KBTBD4, KCNA2, KCNB1, KCNB2, KCNC4, KCNE3, KCNE4, KCNF1, KCNG1, KCNH2, KCNH6, KCNH7, KCNJ2, KCNJ5, KCNJ8, KCNK3, KCNQ3, KCNQ4, KCNS2, KCTD12, KDR, KEL, KIAA1755, KIAA1958, KIF26B, KIF3C, KIF6, KIRREL1, KITLG, KLF15, KLF7, KLHDC8A, KLHL24, KLHL29, KLHL31, KLHL38, KLHL42, KLHL5, KLHL6, KNDC1, L3MBTL2, LAMA2, LAMA4, LAMB1, LAMB2, LAPTM4B, LAPTM5, LARP6, LASP1, LCAT, LCP1, LCP2, LDB2, LDB3, LFNG, LHCGR, LHFPL2, LHFPL5, LHFPL6, LHX6, LIFR, LIMCH1, LIMD2, LIMK1, LIMS2, LIN7A, LINGO1, LINGO3, LIPA, LMF2, LMNA, LMO3, LMOD1, LMOD2, LMOD3, LNPK, LOX, LOXL1, LPAR1, LPAR4, LPCAT1, LPGAT1, LPL, LPP, LRFN5, LRIG1, LRP11, LRP3, LRRC15, LRRC17, LRRC2, LRRC32, LRRC3B, LRRC75A, LRRC75B, LRRTM4, LSAMP, LSP1, LTBP1, LTBP2, LUM, LURAP1, LVRN, LY86, LYN, LZTS2, MACO1, MAF, MAGI2, MAMDC2, MAN1A1, MAN1C1, MAP1A, MAP1B, MAP2, MAP7D1, MAP9, MAPK12, MAPK8IP1, MAPK8IP3, MAPRE2, MARCO, MASP1, MAST3, MATN2, MC5R, MCAM, MCF2, MCF2L, MCTP1, MDGA2, ME3, MEF2C, MEF2D, MEGF10, MEOX2, MERTK, METRN, METTL24, METTL27, MFAP5, MFGE8, MFNG, MFSD2B, MGAT3, MGP, MICAL3, MICU3, MID2, MIEF2, MISP, MKX, MLIP, MLLT3, MLLT6, MMD, MMD2, MME, MMP17, MMP2, MMP27, MMRN1, MMRN2, MPDZ, MPP3, MPPED1, MPPED2, MRAS, MRC2, MSC, MSMB, MSRB1, MSRB3, MTCH1, MTCL1, MTCL2, MTHFR, MTPN, MTSS2, MTURN, MTUS2, MUC16, MUSTN1, MXRA5, MXRA7, MXRA8, MYBPC1, MYBPH, MYCT1, MYH11, MYL1, MYL9, MYLK, MYLK2, MYO18A, MYO1B, MYO1F, MYO7A, MYO9A, MYOC, MYOCD, MYOM1, MYOM2, MYOZ1, MYRF, N4BP2L1, NAALAD2, NALCN, NANOS1, NAV1, NAV3, NBEA, NCALD, NCAM1, NCAM2, NCKAP5, NCOA7, NCS1, NDNF, NDP, NDRG4, NDST3, NECTIN3, NEFL, NEGR1, NELL2, NEO1, NES, NEURL1, NEURL1B, NEXMIF, NEXN, NFASC, NGFR, NICOL1, NID1, NID2, NIF3L1, NINJ1, NINJ2, NIPAL4, NKAIN4, NKD1, NLGN3, NLGN4X, NLRC5, NODAL, NOL4L, NOS1, NOVA1, NOX4, NPAS3, NPC2, NPDC1, NPFFR1, NPL, NPR2, NPR3, NPTN, NPTX1, NPTX2, NPY, NQO2, NR2F1, NR2F2, NR3C1, NR5A2, NREP, NRIP3, NRN1, NRP1, NRP2, NRSN1, NRXN1, NT5C1A, NT5DC2, NT5E, NTM, NTN1, NTN3, NTN4, NTNG1, NTNG2, NTRK2, NTRK3, NTS, NTSR1, NUAK1, NUDT15, NUDT6, NXPH2, OAF, OBSCN, OGN, OLFM1, OLFM3, OLFML1, OLFML2B, OPCML, OSBP2, OSBPL5, OSR1, OSR2, OTULINL, P2RX1, P2RX4, P3H3, P4HA2, P4HA3, PABPC1L, PACS1, PAG1, PAK5, PALD1, PALLD, PALM2AKAP2, PAMR1, PANX1, PAPPA, PARD3B, PARVA, PARVB, PARVG, PBX3, PCBP3, PCDH18, PCDHA11, PCDHGC3, PCMTD2, PCNX2, PCNX4, PCOLCE2, PCP4, PCSK1, PCSK2, PCSK5, PCTP, PDCD1, PDE1A, PDE1C, PDE3A, PDE3B, PDE4C, PDE5A, PDE6D, PDE7B, PDE9A, PDGFA, PDGFB, PDGFC, PDGFD, PDGFRA, PDGFRB, PDGFRL, PDIA5, PDK4, PDLIM3, PDLIM7, PDPR, PDZD2, PDZRN3, PEAR1, PECAM1, PELI2, PFKP, PGAP4, PGF, PGM2L1, PGM5, PHACTR2, PHEX, PHLDB1, PHLDB2, PHOSPHO1, PHYH, PI15, PI16, PID1, PIEZO2, PIGR, PINLYP, PIP5K1B, PIRT, PITPNM1, PITPNM2, PKD1, PKD2L2, PKDCC, PKIA, PKIB, PKN3, PKNOX1, PKNOX2, PLA1A, PLA2R1, PLAAT1, PLAT, PLCB2, PLCG2, PLCL2, PLD5, PLEK, PLEKHB1, PLEKHF1, PLEKHH2, PLEKHO1, PLN, PLOD1, PLOD2, PLP1, PLPP1, PLPP3, PLSCR5, PLTP, PLXDC1, PLXNA2, PLXNA4, PLXNC1, PLXND1, PM20D2, PODN, PODXL, PODXL2, POFUT3, POFUT4, PON2, POPDC1, PPARGC1B, PPFIA2, PPIC, PPP1R12B, PPP1R17, PPP1R1B, PPP1R3A, PPP1R3B, PPP1R3C, PPP1R3D, PPP1R9A, PPP2R2C, PPP4R4, PRADC1, PRCP, PRDM11, PRDM16, PRDM6, PRDM8, PRDX4, PRELP, PREX1, PREX2, PRICKLE1, PRKAA2, PRKAR1B, PRKAR2B, PRKCA, PRKCB, PRKCQ, PRKD3, PRKG1, PROCR, PROKR2, PROM1, PROS1, PRR16, PRR5L, PRRX1, PRRX2, PRSS23, PRSS35, PRUNE2, PSD, PSD2, PSTPIP1, PTBP2, PTCHD1, PTGDS, PTGER3, PTGES, PTGFR, PTH1R, PTN, PTP4A1, PTPDC1, PTPN6, PTPN7, PTPRB, PTPRD, PTPRE, PTPRG, PTPRM, PTPRR, PTPRS, PTPRT, PTPRZ1, PTTG1IP, PTX3, PURG, PXDN, PXN, PYGB, PYGO1, QPCT, QSOX2, RAB11FIP2, RAB11FIP5, RAB26, RAB29, RAB30, RAB37, RAB3B, RAB3C, RAB3IL1, RAC2, RADIL, RAI2, RALY, RAMP1, RAMP2, RAMP3, RANBP17, RANBP3L, RARRES1, RASA3, RASD2, RASGRF2, RASGRP3, RASL11B, RASL12, RASSF2, RASSF8, RBFOX1, RBFOX2, RBM24, RBM5, RBPMS, RBPMS2, RCAN2, RCN1, RCSD1, RECK, REEP1, REEP5, RELN, REM1, RERGL, RET, RFESD, RFFL, RFTN1, RFTN2, RGCC, RGL1, RGMA, RGMB, RGS1, RGS10, RGS14, RGS16, RGS18, RGS19, RGS2, RGS4, RGS5, RGS6, RGS7BP, RGS8, RGS9BP, RHOBTB3, RHOG, RHOH, RHOJ, RIC8A, RIMKLB, RIMS1, RIMS3, RIN3, RIPOR2, RNF122, RNF144A, RNF150, RNF157, RNF2, ROR1, ROR2, RP2, RPAIN, RPGR, RPH3A, RPS6KA2, RRAD, RRAGD, RRBP1, RSPO1, RSPO2, RSPO3, RSU1, RTN1, RTN4R, RTN4RL2, RUNDC3B, RUNX1T1, RUNX2, RXFP3, RXRG, RYR2, S100A4, S1PR3, SACS, SALL1, SALL3, SAMD5, SBK1, SBK2, SCARA3, SCARA5, SCARB1, SCARF2, SCG2, SCG3, SCN2B, SCN4A, SCN4B, SCUBE2, SDC3, SDK2, SEC14L1, SEC24D, SEC61A2, SEMA3A, SEMA3B, SEMA3C, SEMA4G, SEMA5B, SEMA6A, SEMA6B, SERPINE2, SERPINF1, SERPING1, SERPINH1, SERPINI1, SESTD1, SFRP2, SFXN3, SGCB, SGCD, SGCE, SGCG, SH2B2, SH2B3, SH2D3C, SH3BP5, SH3GL3, SH3PXD2B, SH3RF3, SH3TC1, SHC2, SHISAL1, SHROOM4, SIK2, SIN3B, SIX1, SLA, SLAIN1, SLC14A1, SLC16A1, SLC16A10, SLC16A12, SLC16A2, SLC16A4, SLC16A7, SLC18A2, SLC1A6, SLC22A16, SLC22A3, SLC25A30, SLC25A38, SLC25A4, SLC25A48, SLC29A4, SLC2A12, SLC2A3, SLC30A4, SLC35F1, SLC35G2, SLC38A3, SLC39A13, SLC41A3, SLC43A2, SLC44A5, SLC47A2, SLC4A11, SLC4A3, SLC5A7, SLC6A2, SLC7A14, SLC7A2, SLC7A4, SLC8A1, SLC9A9, SLCO2B1, SLCO4A1, SLCO5A1, SLIT2, SLIT3, SLITRK2, SMAD1, SMAD6, SMAD9, SMARCA1, SMARCD3, SMO, SMOC1, SMOC2, SMPD3, SMPX, SMTNL2, SNAI1, SNAP91, SNCA, SNCAIP, SNTA1, SNX10, SNX19, SOAT1, SOBP, SOCS3, SOD3, SOX10, SOX18, SOX8, SPARC, SPEG, SPI1, SPON2, SPRY2, SPRY3, SRD5A2, SRGN, SRL, SRPK3, SSBP2, SSH1, SSPN, SSTR2, ST3GAL2, ST3GAL5, ST6GAL2, ST6GALNAC3, ST6GALNAC5, ST8SIA2, STAB1, STAC, STARD13, STARD8, STAU2, STC1, STC2, STK10, STMN3, STON1, STRIP2, STS, STXBP4, STXBP5L, SULF2, SULT4A1, SUSD1, SUSD3, SVEP1, SVIP, SYBU, SYDE2, SYK, SYNE1, SYNE3, SYNM, SYNPO2, SYNPO2L, SYNPR, SYT1, SYT11, SYT17, SYT4, SYT6, SYT9, TACC1, TACR2, TAF1A, TAFA3, TAGAP, TAGLN, TAP2, TAPBP, TBC1D1, TBC1D24, TBX15, TBX18, TBXA2R, TCEA2, TCEA3, TCEANC, TCF15, TCF4, TCIM, TCN2, TEAD4, TECRL, TEK, TENM4, TENT5A, TES, TESC, TESK1, TF, TGFB2, TGFB3, TGFBI, TGFBR2, TGFBR3, TGM2, THBS2, THSD7A, THSD7B, THY1, THYN1, TIMP2, TINAGL1, TIPE3, TLCD2, TLE1, TLE3, TLN1, TLN2, TLR4, TLR5, TLR7, TMC3, TMCC2, TMEFF2, TMEM100, TMEM117, TMEM119, TMEM132C, TMEM132D, TMEM132E, TMEM17, TMEM170B, TMEM178B, TMEM182, TMEM200A, TMEM200B, TMEM204, TMEM237, TMEM255B, TMEM26, TMEM38A, TMEM45A, TMEM47, TMEM63C, TMEM64, TMEM71, TMPRSS7, TMSB4X, TMTC1, TMTC2, TNC, TNFAIP2, TNFRSF19, TNFRSF1B, TNIK, TNNC1, TNNC2, TNNI1, TNNI2, TNNT3, TOX, TOX3, TPH1, TPM1, TPST1, TRAF3IP3, TRAK1, TRAK2, TREML2, TRHDE, TRIL, TRIM2, TRIM45, TRIM47, TRIM55, TRIM63, TRIM69, TRIO, TRPA1, TRPC1, TRPC4, TRPC6, TRPV2, TSHZ1, TSHZ2, TSPAN13, TSPAN2, TSPAN32, TSPAN4, TSPO2, TTBK1, TTBK2, TTC28, TTC29, TTC8, TTLL11, TTLL7, TTN, TTYH2, TUB, TUBAL3, TULP4, TUSC3, TWF1, TWIST1, TWSG1, TXLNA, TXNDC16, TXNRD3, UAP1L1, UBXN2B, UHRF2, ULK2, UNC45B, UNC5C, UNC5D, UNC80, USP13, UST, VAT1L, VCAM1, VCAN, VEGFD, VGLL3, VIM, VIP, VIPR2, VPS13C, VSIG4, VSIR, VWA1, VWF, WASF3, WDR86, WDR91, WFDC1, WFS1, WIF1, WIPF1, WIPF3, WNK4, WNT11, WNT2B, WNT5B, WSCD1, XPR1, YBX3, ZBTB18, ZBTB20, ZBTB25, ZBTB46, ZBTB47, ZCCHC24, ZDHHC2, ZDHHC8, ZEB1, ZEB2, ZFHX3, ZFHX4, ZFPM2, ZMAT4, ZNF319, ZNF346, ZNF366, ZNF385B, ZNF385D, ZNF423, ZNF469, ZNF503, ZNF518B, ZNF521, ZNF536, ZNF592, ZNF606, ZSWIM5

Column: 41598_2017_9299_MOESM6_ESM.xls-Table_S6-Unnamed_6
Caption: Supplemental Dataset 3
Genes (1454): AASS, ABCA3, ABCB9, ABCD3, ABHD2, ABHD5, ABI1, ABLIM1, ABLIM3, ABTB2, ABTB3, ACAP2, ACAP3, ACAT2, ACBD5, ACOX1, ACOX2, ACP3, ACSF2, ACSL1, ACSL3, ACTR3, ADAM10, ADAM17, ADAM23, ADARB1, ADCY7, ADGRF5, ADGRL3, ADH6, ADK, AEBP2, AFDN, AFF1, AFTPH, AGO3, AGPAT2, AGPS, AGTRAP, AIG1, AK1, AKAP6, ALAS1, ALDH1A3, ALDH3A2, ALDH4A1, ALOX5, ALPK1, ALPL, ALS2CL, AMMECR1, AMOTL2, ANKDD1B, ANKK1, ANKRD13C, ANKRD22, ANKRD44, ANKRD9, ANLN, ANXA4, ANXA7, AP1AR, AQP3, ARAP2, AREG, ARF1, ARF6, ARFGEF1, ARFIP1, ARHGAP12, ARHGAP40, ARHGAP5, ARHGEF37, ARHGEF4, ARHGEF5, ARHGEF9, ARID3A, ARID3C, ARID4A, ARID4B, ARID5B, ARL11, ARL4A, ARL5B, ARL9, ARNT2, ARPC1A, ARPC5L, ARRDC1, ARRDC4, ASAP2, ASB2, ASB9, ASCC3, ASNS, ASPM, ATF3, ATL1, ATOSA, ATP11A, ATP13A2, ATP13A4, ATP2C1, ATP8B1, ATP9A, ATR, ATRIP, AZI2, B3GALNT2, B3GNT2, B3GNT5, B4GALT4, B4GALT5, BACH1, BAHD1, BAIAP2, BAIAP2L1, BASP1, BAZ1A, BAZ2B, BCAS3, BCAT1, BCL11A, BCL2L1, BCL2L15, BEND7, BHLHE40, BIRC2, BIRC5, BLMH, BLNK, BLOC1S2, BLVRA, BMP2, BMP6, BNIP2, BRAF, BRCA1, BRD7, BRWD3, BSPRY, BTBD1, BTBD10, BTBD7, BTG1, BTG2, BTRC, BUB1, BUD31, C15orf62, C1D, C1orf116, C1orf198, C2CD2, C6orf132, C6orf52, C9orf72, C9orf85, CA9, CAB39, CACNB4, CALCOCO2, CALML3, CAMK1G, CAMK2D, CAMKK1, CAMSAP2, CAMTA1, CAND1, CAPN14, CAPN15, CAPN5, CAPN7, CAPN9, CARD10, CARS1, CASK, CASKIN2, CASP10, CASP8, CAST, CASTOR1, CASZ1, CCDC13, CCDC6, CCL20, CCNA2, CCNB2, CCNDBP1, CCNG2, CCNI, CCNJ, CCSAP, CCSER1, CD109, CD2AP, CD44, CD47, CD80, CD9, CDA, CDC14A, CDC34, CDC42BPB, CDC42EP1, CDC42EP3, CDC42EP4, CDC73, CDCP1, CDH1, CDH3, CDK1, CDK17, CDK3, CDKN1A, CDS1, CDYL2, CELSR1, CENPE, CENPF, CENPH, CENPQ, CEP170B, CEP350, CEPT1, CERS3, CERS6, CGN, CGNL1, CHAC1, CHAMP1, CHD7, CHKA, CHMP1A, CHMP1B, CHMP2B, CHMP4B, CHMP4C, CHMP5, CHN2, CHSY1, CHTF18, CIDEA, CIT, CITED4, CKAP2, CLCA2, CLDN1, CLDN4, CLEC16A, CLIC3, CLINT1, CLIP1, CLK3, CLN6, CLN8, CLTB, CMAS, CNDP2, CNKSR3, CNN2, CNOT1, COBL, COBLL1, COL17A1, COL7A1, COXFA4L3, CPAP, CPEB2, CPNE2, CPNE8, CPOX, CR1L, CRABP2, CRACR2A, CRISP1, CRK, CROT, CRYBG2, CRYL1, CSNK1A1, CSTA, CTH, CTNNA1, CTNNB1, CTNNBIP1, CTNND1, CTTNBP2NL, CUEDC2, CUL2, CUL3, CUL4A, CWH43, CXCL8, CYB5A, CYB5B, CYB5R2, CYFIP1, CYP2D6, CYP4V2, CYP51A1, CYRIB, CYTH3, DAAM1, DAPK1, DCAF12, DCBLD1, DCLRE1A, DCUN1D3, DDI2, DECR2, DENND11, DENND1B, DENND2B, DENND2D, DENND3, DENND4C, DGAT2, DGCR2, DGKK, DHCR24, DHCR7, DHTKD1, DHX57, DIAPH1, DIAPH3, DICER1, DIO2, DLG1, DLG2, DLX3, DLX5, DMRT2, DNA2, DNAAF4, DNAJB9, DOCK9, DOP1A, DPH6, DRAXIN, DSCC1, DSG2, DSP, DUSP1, DUSP14, DUSP16, DUSP4, DUSP5, DUSP8, DVL1, DYNLL1, DYNLT1, E2F3, E2F7, E2F8, EAF2, EBP, ECT2, EEA1, EFHC1, EFHD1, EFNB1, EFNB2, EGFR, EGLN3, EHD4, EHF, EHHADH, EIF2AK2, EIF2B4, EIF5, EIF5B, ELF3, ELF5, ELMOD2, ELOVL1, ELOVL6, EMP1, EMP2, ENDOD1, ENPP6, ENTPD3, EPAS1, EPB41, EPB41L1, EPB41L4A, EPB41L5, EPCAM, EPGN, EPHA1, EPHA4, EPHB2, EPHB3, EPN3, ERBB2, EREG, ERMP1, ERO1A, ERRFI1, ESR1, ESRP1, ESRP2, ESRRB, ETNK1, ETV3, EXO1, EXOC2, EXPH5, EZH2, EZR, F10, F2RL1, F3, FA2H, FAABTP, FABP3, FAM107B, FAM110A, FAM110C, FAM135A, FAM149A, FAM3B, FAM3C, FAM43A, FAM47E-STBD1, FAM76A, FAR1, FARSB, FAS, FASLG, FBP1, FBXL5, FBXO2, FBXO25, FBXO32, FBXO34, FBXO42, FBXO8, FCHO2, FDFT1, FER, FERMT1, FEZ2, FGD4, FGD6, FGF22, FGFBP1, FGFR2, FHDC1, FHIP1A, FILIP1L, FLNB, FLVCR2, FMN1, FNBP1L, FNDC7, FOSL2, FOXN1, FRK, FRMD1, FRMD3, FRMD4B, FSBP, FURIN, FXN, FYTTD1, FZD10, FZD6, G0S2, G2E3, GAK, GAL3ST2, GALC, GALNT1, GALNT3, GAN, GAPVD1, GAREM1, GAS6, GBA2, GBF1, GCC2, GCLC, GCLM, GCNT3, GFOD1, GGH, GID4, GJB6, GK5, GLYR1, GMNN, GNA11, GNA13, GNE, GOLGA1, GOLGA4, GP1BB, GPATCH3, GPBP1, GPBP1L1, GPD1L, GPHB5, GPI, GPR137C, GPR157, GPR68, GPSM2, GPT2, GPX1, GPX2, GRB7, GRHL1, GRHL2, GRHL3, GRIN2A, GRIN3B, GRK4, GRPEL2, GSG1, GSPT1, GSR, GSTA3, GSTO1, GTPBP1, GTPBP2, GUCD1, GYG2, HABP4, HACD2, HACD3, HACE1, HAPSTR1, HAUS6, HBEGF, HDAC1, HECA, HECTD1, HECW1, HELZ2, HEPH, HERC4, HGS, HHLA2, HIGD1A, HIVEP2, HK1, HMGCR, HMGCS1, HNF4G, HOMER2, HOPX, HPCAL1, HPS4, HSBP1L1, HSD17B12, HSD17B2, HSD17B4, HSD3B2, HSDL1, HSF5, HSPA4L, HSPA5, IBTK, IDH1, IDNK, IFIH1, IFITM3, IFRD1, IGF2R, IGSF11, IGSF5, IKBKE, IKZF2, IL13RA1, IL17C, IL18R1, IL20RB, IL22RA1, IL4I1, IMPA1, IMPA2, IMPDH2, INA, INF2, ING5, INPP4A, INPP4B, INSIG1, INSIG2, IPMK, IQCB1, IQGAP1, IQGAP2, IRAK2, IRF1, IRF6, ISOC1, ITFG1, ITGA2, ITGA6, ITGB1BP1, ITGB6, ITPRID2, JAG1, JAG2, JAML, JARID2, JMJD1C, KAT2B, KAZN, KBTBD8, KCNH1, KCNJ15, KCNJ16, KCNK1, KCNRG, KCTD1, KDF1, KDM1B, KDM3A, KIAA0232, KIAA1191, KIF11, KIF15, KIF16B, KIF18A, KIF18B, KIF21A, KIF23, KIF26A, KIF2C, KIF4A, KIF5B, KIFBP, KLF13, KLF3, KLF4, KLF5, KLF6, KLHDC1, KLHL25, KNL1, KPNA2, KRAS, KREMEN1, KSR1, KYAT3, KYNU, LACTB2, LAD1, LAMB3, LAMB4, LAMP3, LARP4B, LBH, LBR, LEMD3, LGALS3, LGALSL, LIMK2, LIN7B, LITAF, LLGL1, LLGL2, LMBR1, LMBRD1, LMNB2, LMO4, LMO7, LMTK2, LMX1B, LONRF1, LPAR5, LRATD1, LRATD2, LRBA, LRMDA, LRP12, LRP8, LRR1, LRRC1, LRRC56, LRRC7, LRRC8A, LRRC8B, LRRC8C, LRRC8D, LRRFIP2, LRRN4, LSS, LYPD6B, MAB21L4, MACC1, MAD2L1BP, MAEA, MAFK, MAL, MAL2, MAN1B1, MAP2K3, MAP2K4, MAP3K1, MAP3K2, MAP3K5, MAP3K6, MAP3K8, MAP4K4, MAP7, MAP7D2, MAPK6, MAPKAPK3, MAPKAPK5, MARK1, MARVELD2, MAST4, MATK, MBD5, MBNL2, MBOAT1, MBOAT2, MCC, MCL1, MCM3, MCMDC2, MDFI, ME1, MEAK7, MEGF11, MEGF9, MEIS1, MEMO1, MEP1B, METAP1, METRNL, MEX3D, MFSD2A, MFSD6, MFSD8, MGST1, MICALL1, MID1, MIF, MKI67, MKNK1, MLF2, MMADHC, MOB4, MOCOS, MOCS1, MORC3, MOV10, MOXD1, MPP7, MPRIP, MPZL1, MPZL2, MSH2, MSLN, MSMO1, MST1R, MSX1, MSX2, MTAP, MTHFD2, MTMR10, MTMR12, MTMR3, MUC4, MXD1, MYADML2, MYB, MYC, MYL12A, MYO10, MYO1E, MYO5A, MYO5C, MYO6, MYRIP, N4BP1, N4BP2, N4BP3, NAA15, NAA25, NADK, NAMPT, NAP1L1, NBEAL2, NBR1, NCAPD3, NCAPG2, NCAPH, NCBP1, NCK2, NCKAP1, NCOA2, NCOA4, NCOR1, NCSTN, NDC80, NDFIP2, NDUFAF6, NECTIN1, NEK2, NET1, NFE2L2, NFKB1, NFKB2, NFKBIA, NFKBIE, NFKBIZ, NFXL1, NGEF, NHERF1, NHSL1, NHSL3, NIBAN1, NIBAN2, NIPAL1, NIPAL3, NMRAL1, NOD1, NOP14, NOXO1, NPM3, NQO1, NRBF2, NRBP1, NRBP2, NRG1, NRG2, NSUN2, NTF3, NUAK2, NUDT9, NUFIP1, NUP50, NUSAP1, OCRL, ODF2, ODF2L, OPN5, ORAI2, OSBPL10, OSBPL2, OSBPL6, OSBPL8, OSMR, OSTF1, OTUD6B, OVOL2, OXCT1, P4HB, PACS2, PACSIN3, PADI1, PADI3, PAICS, PAK1, PALMD, PALS1, PAPSS2, PAQR7, PARD3, PARD6B, PARD6G, PARP12, PATJ, PAWR, PAX1, PCDH1, PCYOX1L, PDCD10, PDCD6, PDCD6IP, PDE10A, PDE7A, PDLIM5, PDPK1, PDS5A, PDZD11, PDZK1IP1, PEBP1, PERP, PEX11G, PEX16, PEX7, PFKFB4, PGBD5, PGCKA1, PGM2, PGS1, PHACTR4, PHGDH, PHIP, PHLDA2, PHLPP1, PHYHIPL, PI4K2B, PIGA, PIK3CB, PIK3CG, PIM1, PIM3, PIP4P2, PITX1, PITX2, PIWIL1, PKP1, PKP2, PKP3, PLA2G12A, PLAC8, PLAU, PLBD1, PLCD1, PLCD4, PLCE1, PLCXD1, PLCXD2, PLD1, PLEK2, PLEKHA5, PLEKHA6, PLEKHA7, PLEKHA8, PLEKHF2, PLEKHH3, PLEKHS1, PLIN3, PLK1, PLK2, PLK3, PLK4, PLS3, PLXNB2, PM20D1, PNPLA7, PNPLA8, POF1B, POU2F3, PPARA, PPARD, PPAT, PPEF1, PPEF2, PPFIA1, PPFIBP2, PPL, PPP1R13B, PPP1R14C, PPP1R15B, PPP1R36, PPP2CA, PPP2R2B, PPP2R2D, PPP2R5E, PRDX1, PRDX6, PRELID3A, PRELID3B, PRKCD, PRKCH, PRKCI, PRKG2, PRKX, PRMT2IP, PROSER2, PRPSAP1, PRRG4, PSAT1, PSCA, PSD3, PSEN1, PSMA3, PSMD14, PSTPIP2, PTBP1, PTBP3, PTDSS2, PTGER4, PTGR1, PTGR2, PTK2B, PTPN1, PTPN13, PTPN14, PTPN21, PTPN3, PTPRF, PTPRK, PWP1, QSOX1, R3HDM4, RAB10, RAB11A, RAB11FIP1, RAB11FIP3, RAB11FIP4, RAB14, RAB18, RAB1A, RAB21, RAB22A, RAB39A, RAB40C, RAB7B, RAB8A, RAB9B, RABGEF1, RAD23B, RAD51B, RALB, RANBP10, RAP2C, RARB, RASA2, RASAL2, RASEF, RASSF5, RASSF6, RASSF7, RASSF9, RB1, RBBP8, RBBP8NL, RBM25, RBM47, RBMS1, RC3H1, REL, RELCH, REPS1, RESF1, RETREG1, RETREG3, RFK, RGS12, RHBDF2, RHBG, RHCG, RHOBTB1, RHOV, RHPN1, RHPN2, RIMBP2, RIOK3, RIPK4, RLIM, RMC1, RMDN2, RND2, RND3, RNF10, RNF138, RNF144B, RNF149, RNF222, RNF24, RNF32, RNF43, RNLS, RO60, ROBO1, ROGDI, RPIA, RPL22L1, RPS6KA3, RPS6KA5, RPS6KA6, RPS6KL1, RPUSD1, RRM2, RSPRY1, RTKN2, RUBCNL, RUNX1, S100A10, S100A11, S100A12, S100A16, SACK1A, SACK1B, SACK1C, SACK1F, SACK1G, SACK1H, SAMD12, SAMD8, SAP30, SAPCD2, SAR1B, SASS6, SATB1, SBF1, SC5D, SCAI, SCAMP2, SCD, SCEL, SCIN, SCNN1A, SCNN1B, SCRIB, SCUBE1, SCUBE3, SCYL2, SDC1, SDC4, SDCBP2, SDR16C5, SEC24A, SECISBP2L, SELENBP1, SEMA4B, SEMA4D, SEMA7A, SERAC1, SERINC2, SERPINB1, SERPINB10, SERPINB12, SERPINB2, SERPINB6, SERTAD2, SFN, SFT2D2, SGMS2, SGPL1, SGPP2, SH3BGRL2, SH3BP2, SH3D19, SH3GL1, SH3KBP1, SH3RF2, SH3YL1, SHCBP1, SHH, SHLD2, SHOC1, SHOC2, SHROOM2, SIAH2, SIK1, SINHCAF, SIPA1L1, SIPA1L2, SKA2, SLC12A4, SLC16A14, SLC1A3, SLC20A1, SLC22A23, SLC24A3, SLC25A13, SLC25A25, SLC25A29, SLC25A43, SLC25A47, SLC27A6, SLC29A3, SLC2A1, SLC30A1, SLC35A3, SLC35F2, SLC38A1, SLC38A12, SLC38A2, SLC38A4, SLC39A8, SLC44A3, SLC45A4, SLC46A2, SLC4A4, SLC52A3, SLC60A1, SLC66A2, SLC6A14, SLC6A15, SLC6A4, SLC6A9, SLC7A11, SLC7A3, SMAP2, SMARCA5, SMC2, SMIM14, SNAI2, SNRNP27, SNX13, SNX16, SNX2, SNX5, SNX9, SOS2, SOSTDC1, SOWAHB, SOWAHC, SOX2, SPAST, SPATA2, SPECC1, SPHK1, SPINK2, SPINT1, SPIRE1, SPNS2, SPON1, SPRYD7, SPTLC1, SPTLC2, SPTLC3, SPTY2D1, SQLE, SREBF2, SRGAP1, SRP68, SSH2, ST14, ST3GAL1, ST3GAL6, ST8SIA1, ST8SIA5, STAG2, STAM, STAM2, STARD4, STEAP4, STK17A, STK17B, STK26, STK40, STON2, STOX2, STRA6, STRN, STRN3, STUB1, STX11, STX7, STXBP3, SUFU, SULT1C4, SUSD6, SWAP70, SYPL1, SYT16, SYT8, SYTL2, SYTL4, TAB3, TACC3, TAF9, TALDO1, TAOK1, TAX1BP1, TBC1D14, TBC1D22B, TBCEL, TC2N, TDRP, TECPR1, TECTA, TEKT5, TENT5B, TEX2, TFAP2A, TFAP2C, TFDP2, TGFA, TGIF1, TGM4, THOC7, TIAM1, TIPARP, TJP1, TJP2, TJP3, TKT, TLCD1, TLCD5, TLE4, TLK1, TMBIM1, TMEM11, TMEM123, TMEM131, TMEM154, TMEM164, TMEM165, TMEM171, TMEM229B, TMEM240, TMEM248, TMEM267, TMEM41B, TMEM51, TMEM63A, TMEM86A, TMF1, TMOD3, TMPRSS4, TMX3, TNFAIP3, TNFRSF11A, TNFRSF21, TNIP2, TNK2, TOB2, TOM1, TOP2A, TOR4A, TP53I11, TP53I3, TP63, TP73, TPCN2, TPK1, TPMT, TRABD, TRAF2, TRAF3, TRAF4, TRAF6, TRAFD1, TRAIP, TRIM24, TRIM29, TRIM35, TRIP11, TRIP12, TRPM1, TSC22D1, TSC22D2, TSLIG1, TSPAN14, TSPAN8, TTC39A, TTC39B, TTC7A, TTK, TTLL1, TTPA, TUBB6, TUFT1, TUT4, TUT7, TXLNG, TXN, TXNDC17, UACA, UBAP1, UBASH3B, UBE2G2, UBE2H, UBE2J1, UBE2J2, UBE2L3, UBE2R2, UBE2V1, UBE2V2, UBE2W, UBTD1, UEVLD, UFSP2, UGCG, UGT8, UNC119, UNC45A, UNC79, UNC93B1, UPK1B, UPP1, USP24, USP32, USP43, USP44, USP53, USP54, USP6NL, USP7, UTP15, VAMP7, VAV3, VCPKMT, VDAC1, VGLL1, VILL, VMP1, VPS13D, VPS26B, VPS37B, VPS39, VPS4B, VPS50, VRK1, VSIG1, VSTM2L, VTA1, VTI1A, VWC2, WAPL, WARS1, WASF2, WASL, WBP2NL, WDR36, WDR47, WEE1, WFDC2, WNT4, WNT7A, WNT7B, WTIP, WWOX, WWP1, XDH, XPA, XPO6, XPOT, XRN1, YOD1, YPEL1, YPEL5, YWHAB, YWHAG, ZBED4, ZBTB21, ZBTB7C, ZC3H12A, ZC3HAV1, ZDHHC13, ZDHHC20, ZDHHC21, ZDHHC23, ZDHHC5, ZDHHC6, ZDHHC7, ZFAND2A, ZFAND5, ZFYVE19, ZFYVE28, ZNF185, ZNF217, ZNF277, ZNF407, ZNF598, ZNF644, ZNF750, ZNRF2, ZP4, ZPLD1
